Paper: PMC1326229
Source: Rummagene, which extracts columns of genes from supplementary tables. Genes are given as human symbols even where the study used another organism, and not in the table's order.

Column: 1471-2350-6-43.nxml--Unnamed_1
Caption: Among the **2**  Differential gene expression of Caco-2 cells cocultured with EcNGene symbolMCP-1 (CCL2)CD9MIP-2α (CXCL2)MIP-2β (CXCL3)NK4AGTCNIHDUSP5ID2IFNGR2NFκBIANFκBIEPRDX4DDIT (RTP801)TNFαIP3SFNELF3ILF3TIEGXBP1BNIP3NDRG1EMP3VEGF
Genes (17): AGT, BNIP3, CD9, CNIH1, DUSP5, ELF3, EMP3, ID2, IFNGR2, IL32, ILF3, KLF10, NDRG1, PRDX4, SFN, VEGFA, XBP1
